Paper: PMC10928200
Source: Rummagene, which extracts columns of genes from supplementary tables. Genes are given as human symbols even where the study used another organism, and not in the table's order.

Column: 41467_2024_46444_MOESM4_ESM.xlsx-Figure_4A-Unnamed_2
Genes (168): ABCB1, ADGRB3, AIP, ALK, APC, AR, ARID1B, ARID2, ASXL1, ATM, AXIN2, BAP1, BARD1, BCR, BLM, BRAF, BRCA1, BRD4, BRIP1, BUB1B, CCND1, CD274, CDK12, CDK6, CDK8, CDKN2A, CDKN2B, CHD8, CREBBP, CRKL, CSF1R, CTCF, CUL3, CXCR4, CYLD, CYP2A6, DDR2, DENND1A, DICER1, DLL3, DOT1L, DPYD, DTL, EGFR, EMSY, EP300, EPHA2, EPHA3, ERBB2, ERBB3, ERBB4, ERCC4, ESR1, EWSR1, EXT1, EXT2, FANCA, FANCD2, FANCL, FANCM, FAT1, FBXW7, FGF19, FGFR1, FLT4, GNA11, GRIN2A, GRM3, GRM8, HDAC9, HGF, HRAS, IDH1, IGF1R, IL7R, INPP4B, JAK2, JAK3, JARID2, JUN, KEAP1, KIT, KITLG, KMT2A, KMT2B, KMT2D, KRAS, LHCGR, LRP1B, LYN, MAP2K4, MAP3K1, MC1R, MDM2, MECOM, MEF2B, MEN1, MET, MITF, MLH1, MLH3, MSH2, MSH6, MTOR, MYC, MYD88, NAT1, NBN, NF1, NFE2L2, NOTCH1, NOTCH2, NSD1, NTRK1, NTRK3, PAX5, PBRM1, PDCD1LG2, PDE11A, PIK3CA, PIK3R1, PKHD1, PLCB4, PMS1, PMS2, POLE, PPM1D, PRDM1, PREX2, PRF1, PRKAR1A, PRKN, PTEN, RAD50, RB1, RECQL4, RET, RICTOR, ROS1, RPTOR, RUNX1T1, SDHA, SDHD, SEPTIN9, SETBP1, SETD2, SF3B1, SKP2, SMAD4, SMARCA4, SOCS1, SOX2, STAG2, TAP1, TAP2, TERT, TET2, TGFBR2, THADA, TNFAIP3, TOP2A, TP53, TP63, TSC1, VHL, WRN, ZNF217, ZNF703
